Source: Rummagene, which extracts columns of genes from supplementary tables. Genes are given as human symbols even where the study used another organism, and not in the table's order.

Genes (5): C4B, NUCLEOLIN, SERPINB3, SLC4A1, UCN3
Column: fpls-15-1446062.nxml-Table_2-Trait

Paper: PMC11464332
